Paper: PMC5034469
Gene lists read by software from the paper's tables and supplementary files (Rummagene). Names were converted to human gene symbols, whatever the organism studied; row order is not kept.

Column: 13059_2016_1051_MOESM2_ESM.xlsx-Table_S1_a-DMRs-Locus
Genes (42): AFF1, C14orf39, CDC14B, CDKN2A, CHSY1, CMIP, EPHB2, ERI3, EVX2, FADS2, FGFR2, FOXE1, GHSR, GPR161, GREB1, GRM2, H3C7, HFE, HSPA2, IGFBP4, KLF9, MGA, NR4A2, OTX1, PDE10A, PDX1, POU2AF1, RAB8B, RNF170, SALL1, SCN5A, SHOX2, SKIDA1, SMAD7, STEAP1, TAOK2, TFAP2D, TMEM98, TPCN1, TPO, ZDHHC5, ZNF577

Column: 13059_2016_1051_MOESM2_ESM.xlsx-Table_S4_DNAse_blood-locus
Genes (8): AFF1, CMIP, FADS2, KLF9, OTX1, STEAP1, TAOK2, ZNF577

Column: 13059_2016_1051_MOESM2_ESM.xlsx-Table_S7_Age_Related-Reported_Genes
Genes (2049): ABCA1, ABCA7, ABCA8, ABCB11, ABCC4, ABCC9, ABCF2, ABCG2, ABCG5, ABCG8, ABHD3, ABI2, ABI3BP, ABO, ACAD10, ACAD11, ACADL, ACADM, ACADS, ACAN, ACBD4, ACE, ACHE, ACKR1, ACMSD, ACOXL, ACSM2B, ACTL9, ACTN1, ACY3, ACYP2, ADAD1, ADAM19, ADAM28, ADAM29, ADAM30, ADAMTS10, ADAMTS13, ADAMTS16, ADAMTS17, ADAMTS18, ADAMTS3, ADAMTS6, ADAMTS7, ADAMTS8, ADAMTS9, ADAMTSL3, ADCY2, ADCY3, ADCY5, ADCY9, ADGRD1, ADGRG6, ADGRV1, ADH1B, ADH4, ADH5, ADH7, ADIPOQ, ADK, ADM, ADRA2A, ADRB1, ADTRP, AFF1, AFF3, AFG2B, AFP, AGAP1, AGBL1, AGER, AGPAT1, AGXT2, AHI1, AHNAK, AHR, AIF1, AJAP1, AK3, AK8, AKAP10, AKAP11, AKAP13, AKR1C4, ALB, ALCAM, ALDH1A2, ALDH1L1, ALDH2, ALDH7A1, ALG1, ALG14, ALKBH8, ALMS1, ALPL, AMPD3, AMZ1, ANAPC1, ANGPTL1, ANGPTL3, ANGPTL4, ANGPTL8, ANK1, ANK2, ANK3, ANKDD1A, ANKMY1, ANKRD13B, ANKRD30A, ANKRD55, ANKS1A, ANO2, ANO5, ANO6, ANP32A, ANTXR1, ANTXR2, ANXA11, ANXA3, AOPEP, AOX1, AP1G2, AP3S2, APOA1, APOA5, APOB, APOC1, APOE, APOM, AQP9, ARAP1, ARG1, ARHGAP1, ARHGAP10, ARHGAP22, ARHGAP24, ARHGEF3, ARID1B, ARID5B, ARL15, ARL4C, ARMC2, ARPC1A, ARPP21, ARSG, ARVCF, AS3MT, ASAH1, ASAP3, ASB1, ASCL1, ASH2L, ASIP, ASPA, ASRGL1, ASTN2, ATAD5, ATF7IP, ATG16L1, ATG5, ATG7, ATM, ATOH7, ATP10A, ATP10D, ATP11A, ATP1B1, ATP2B1, ATP2B4, ATP2C2, ATP5PO, ATP8B1, ATXN2, AUTS2, AXIN1, B3GALT4, B3GLCT, B3GNT2, B3GNT3, B3GNT4, B3GNT7, B4GALT1, BABAM1, BACH1, BACH2, BAD, BAG3, BAG6, BAIAP2, BAIAP2L1, BAK1, BANK1, BARD1, BARX1, BATF, BAZ1B, BAZ2B, BBS9, BCAS3, BCHE, BCKDHB, BCL11A, BCL11B, BCL2, BCL2L11, BCL7B, BCO1, BCO2, BDNF, BEGAIN, BEST1, BET1L, BICC1, BIN1, BLK, BLTP3A, BMAL1, BMF, BMP2, BMP4, BMP6, BNC2, BOD1, BORCS5, BPTF, BRAP, BRCA2, BRD3, BRF1, BRIP1, BRSK1, BST1, BSX, BTBD9, BTN1A1, BTNL2, BUD13, C14orf39, C1QBP, C1QTNF6, C1QTNF7, C1orf53, C2, C2CD4A, C2CD4B, C3, C4A, C5orf15, CA10, CABCOCO1, CABLES1, CACNA1C, CACNA1D, CACNA1G, CACNA1S, CACNB2, CACNB4, CADM2, CADM3, CALM3, CAMK1G, CAMK2B, CAMK2D, CAMKMT, CAMSAP2, CANX, CAPN3, CAPZB, CARD10, CARD11, CARD9, CARMIL1, CARS1, CASKIN1, CASP7, CASP8, CASR, CASS4, CASTOR1, CASZ1, CATSPER4, CAV1, CBL, CBLB, CBLN2, CBS, CBX7, CCDC121, CCDC141, CCDC170, CCDC3, CCDC38, CCDC63, CCDC68, CCDC77, CCDC85A, CCDC88A, CCDC88C, CCDC91, CCHCR1, CCL21, CCL4L2, CCND1, CCND2, CCND3, CCNE1, CCNL1, CCNY, CCR3, CCR4, CCR6, CCSER1, CD163, CD164, CD2, CD226, CD247, CD276, CD28, CD2AP, CD300LF, CD33, CD34, CD36, CD40, CD44, CD46, CD58, CD6, CD69, CD80, CD83, CD86, CD8B, CDC123, CDC42EP3, CDCA7, CDH1, CDH13, CDH4, CDH6, CDH8, CDHR3, CDK17, CDK2, CDK4, CDK5RAP2, CDK6, CDKAL1, CDKN1A, CDKN1B, CDKN2A, CDKN2B, CDON, CDSN, CDT1, CDYL2, CEBPB, CEBPE, CEBPG, CELF1, CELSR2, CENPE, CENPU, CENPW, CEP120, CEP57, CEP85L, CERS4, CETP, CFAP251, CFAP45, CFB, CFDP1, CFH, CFHR4, CFI, CHD9, CHEK2, CHI3L1, CHIC2, CHL1, CHRM2, CHRM3, CHRNA3, CHRNA5, CHRNB3, CHST3, CHST9, CHSY1, CIAO3, CILP2, CITED2, CLCN6, CLDN14, CLEC16A, CLIC4, CLMN, CLNK, CLPTM1L, CLU, CLYBL, CMIP, CMTM6, CNNM2, CNTN4, CNTN5, CNTNAP4, CNTRL, COBL, COBLL1, COG5, COG6, COL10A1, COL11A1, COL17A1, COL1A1, COL1A2, COL26A1, COL28A1, COL4A1, COL4A3, COL4A4, COL5A1, COL6A5, COL8A2, COLGALT2, COX11, CPEB4, CPED1, CPN1, CPNE8, CPS1, CPT1A, CPT1B, CR1, CR1L, CRADD, CREBL2, CREM, CRHR1, CRP, CRTC1, CRTC3, CRY2, CRYGS, CSF1, CSF2, CSH1, CSK, CSMD1, CSMD2, CSNK1A1, CSNK1G3, CSNK2A2, CST3, CTC1, CTF1, CTLA4, CTNNA2, CTNNA3, CTNNB1, CTNND2, CTSH, CTSS, CUBN, CUX2, CXCL12, CXCL2, CXCR5, CYBA, CYLD, CYP17A1, CYP19A1, CYP24A1, CYP26A1, CYP2A6, CYP2C18, CYP2C9, CYP2R1, CYP3A4, CYP4F2, CYP7A1, DAAM2, DAB2, DAB2IP, DACH1, DAGLA, DAGLB, DAP, DAZL, DBH, DCBLD1, DCC, DCDC1, DCHS2, DCLK1, DCSTAMP, DDAH1, DDB2, DDRGK1, DDX1, DDX6, DENND1A, DENND1B, DEPDC5, DGKB, DGKD, DGKH, DGKQ, DHH, DHX15, DIO1, DIP2B, DIP2C, DIS3L2, DISC1, DKK1, DKKL1, DLC1, DLD, DLEU7, DLG2, DLG4, DLG5, DMAC2, DMRT1, DNAAF10, DNAH11, DNAJC1, DNAJC27, DNER, DNM3, DNMT3A, DNMT3B, DOCK1, DOCK3, DOCK4, DOCK7, DOCK8, DOK3, DOT1L, DPEP1, DPP4, DPP6, DPP9, DPT, DPYSL5, DRAM1, DSP, DTL, DUS4L, DUSP10, DYM, DYNC1I1, DYNC2H1, DYNLRB2, EBF1, EBF2, EDC4, EDEM2, EDN1, EDNRA, EDNRB, EFEMP1, EGFR, EHBP1, EHD3, EHF, EHMT2, EIF2AK3, EIF3H, EIF4E2, EIF5, ELF1, ELF5, ELL2, ELMO1, ELOVL2, ELSPBP1, EMSY, ENOX1, ENPEP, EOMES, EPAS1, EPB41L1, EPHA1, EPHA3, EPO, ERAP1, ERBB3, ERBB4, ERC1, EREG, ERG, ERGIC3, ERRFI1, ESR1, ETFDH, ETS1, ETV5, ETV6, EVI5, EXO1, EXOC1, EXOC2, EXOC3, EXOC3L2, EXOC3L4, EXTL2, F11, F12, F13A1, F2R, F3, F5, F7, FADS1, FADS2, FADS3, FAF1, FAIM2, FAM117B, FAM13A, FAM234A, FAM3B, FAM3C, FAM53B, FANCL, FAR2, FARP2, FBLN1, FBN1, FBXL13, FBXL7, FBXO7, FBXW11, FCER1A, FCGR2A, FCRL3, FEN1, FER, FERMT2, FES, FGA, FGB, FGF10, FGF21, FGF5, FGF7, FGFR2, FGFRL1, FGG, FHL5, FIGN, FLG, FLI1, FLRT2, FMN2, FN1, FN3K, FNDC3B, FNDC4, FNTB, FOLH1, FOXA2, FOXE1, FOXG1, FOXL1, FOXO1, FOXP1, FOXP4, FOXQ1, FRAS1, FRK, FRMD4A, FRMD5, FRS2, FSHR, FSTL4, FTH1, FTO, FUBP3, FUT2, FUT6, FUT8, FYN, G6PC2, G6PC3, GAB1, GAB2, GABBR1, GABBR2, GABRR1, GAK, GALNT10, GALNT2, GALNT3, GAS7, GATA2, GATA3, GATM, GBA1, GBX2, GC, GCDH, GCFC2, GCH1, GCK, GCKR, GDF5, GFPT2, GFRA2, GFRA3, GGT1, GHSR, GIPC2, GIPR, GJA1, GJD2, GLB1, GLIS3, GLS2, GLT6D1, GLT8D2, GLYAT, GNA12, GNA13, GNAS, GNAT2, GNB4, GNG11, GNG2, GNL3, GNMT, GNPDA2, GOLIM4, GOSR2, GOT1, GP1BA, GP2, GP6, GPAM, GPATCH1, GPC5, GPC6, GPCPD1, GPLD1, GPR146, GPR158, GPR19, GPR35, GPR39, GPR65, GPRC5B, GPRC6A, GPSM1, GPSM3, GRAMD1B, GRB10, GRB14, GREB1, GRHL2, GRIA1, GRIA4, GRIK1, GRIN2A, GRIN2B, GRK5, GRM4, GRM5, GRTP1, GSDMA, GSDMB, GSDMC, GSK3B, GSTCD, GUCY1A1, GZMB, H1-3, H2BC11, H6PD, HACE1, HAP1, HAS1, HBB, HBS1L, HCK, HCN4, HDAC11, HDAC4, HDAC5, HDAC9, HEATR3, HECTD4, HELQ, HERC2, HEYL, HFE, HHAT, HHEX, HHIP, HHIPL1, HK1, HLA-A, HLA-B, HLA-C, HLA-DOA, HLA-DPA1, HLA-DPB1, HLA-DQA1, HLA-DQA2, HLA-DQB1, HLA-DQB2, HLA-DRA, HLA-DRB1, HLA-DRB5, HLA-F, HLA-G, HLF, HMG20A, HMGA1, HMGA2, HMGCR, HNF1A, HNF1B, HNF4A, HNF4G, HOGA1, HOXB5, HOXC6, HP, HPR, HPS5, HPSE2, HRG, HRK, HROB, HS3ST1, HS3ST3B1, HS6ST3, HSD17B12, HSD17B13, HSP90B1, HSPB8, HTR1D, HTR4, HTR7, HTRA1, HYKK, ICAM1, ICOSLG, ID4, IDUA, IFI44L, IFIH1, IFNGR2, IFNL3, IFNLR1, IFT54, IGF1, IGF1R, IGF2BP1, IGF2BP2, IGF2BP3, IGFBP3, IGFBP4, IGFBP5, IHH, IKZF1, IKZF2, IKZF4, IL10, IL12A, IL12B, IL12RB2, IL13, IL17F, IL17REL, IL18, IL18R1, IL18RAP, IL1R1, IL1R2, IL2, IL20RB, IL22RA2, IL23R, IL27, IL2RA, IL2RB, IL33, IL33R, IL36R, IL38, IL5, IL5RA, IL6, IL6R, IL7R, ILKAP, ILRUN, INAVA, INHBA, INHBB, INPP5D, INS, INSIG2, INSR, INTS7, IPCEF1, IPPK, IQCF5, IRAK1BP1, IRF1, IRF2BP2, IRF4, IRF5, IRF6, IRF8, IRGM, IRS1, ITGA1, ITGA4, ITGA6, ITGA9, ITGAL, ITGAM, ITIH1, ITIH3, ITLN1, ITPA, ITPK1, ITPKC, ITPR2, IVD, JADE2, JAG1, JAK2, JAZF1, JCAD, JMJD1C, JMJD4, KALRN, KAT5, KCND2, KCND3, KCNE1, KCNE2, KCNG2, KCNH2, KCNH7, KCNJ11, KCNJ12, KCNJ2, KCNJ6, KCNK16, KCNK17, KCNMA1, KCNN2, KCNN3, KCNQ1, KCNQ5, KCTD1, KCTD15, KDM3B, KIAA0232, KIAA0319L, KIAA1755, KIF16B, KIF1B, KIF21B, KIF3A, KIFAP3, KIT, KITLG, KLF12, KLF14, KLF9, KLHDC8B, KLHL29, KLHL42, KLHL8, KLK3, KLKB1, KLRC4, KMT5B, KNG1, KPNA3, KRT85, L3MBTL3, LACC1, LACTB, LAMA1, LAMA2, LAMA5, LAMB1, LAMC1, LARP6, LBH, LBX1, LCAT, LCE3D, LCE3E, LCORL, LDAH, LDLR, LDLRAP1, LEF1, LEKR1, LEPR, LHCGR, LHFPL6, LILRA3, LIN28A, LIN28B, LIN7C, LINGO1, LINGO2, LIPA, LIPC, LIPG, LITAF, LMAN2L, LMO1, LMO7, LMTK2, LOXL1, LPA, LPAR1, LPAR2, LPIN2, LPL, LPP, LPXN, LRCH1, LRFN2, LRIG1, LRIG3, LRMDA, LRP1, LRP1B, LRP2, LRP4, LRP5, LRPAP1, LRRC20, LRRC32, LRRC34, LRRC37B, LRRC7, LRRK1, LRRK2, LRRN2, LSP1, LTBP1, LTBP2, LUZP2, LY86, LYPLAL1, LYRM9, LYZL2, MACIR, MACO1, MACROD2, MAD1L1, MADD, MAEA, MAF, MAFB, MALT1, MAML1, MAML2, MAML3, MAMSTR, MAN2B1, MAP2K5, MAP3K1, MAP3K3, MAP3K8, MAP4, MAP4K2, MAPK1, MAPK3, MAPT, MARK1, MARK3, MAT2B, MATK, MBIP, MBL2, MBNL1, MC1R, MC4R, MCF2L, MCM3AP, MCM8, MCPH1, MECOM, MED1, MEF2C, MEF2D, MEIS1, MEIS2, MEPE, MERTK, MET, MEX3C, MFAP2, MFN2, MGAT1, MGAT5B, MGMT, MIA3, MICA, MICAL3, MICB, MICU2, MIMS1, MIPEP, MKX, MLANA, MLIP, MLLT10, MLPH, MLXIPL, MMACHC, MMEL1, MMP12, MMP15, MMP16, MMUT, MNAT1, MOBP, MOV10, MPDU1, MPHOSPH9, MPP3, MPP7, MPPED2, MPRIP, MPV17L2, MRAS, MRPL33, MRPS22, MRPS6, MRTFA, MRTFB, MS4A3, MS4A4A, MS4A4E, MS4A6A, MSL2, MSMB, MSMO1, MSRA, MSRB3, MST1, MTAP, MTARC1, MTCH2, MTHFD1L, MTHFD2L, MTHFR, MTMR11, MTMR3, MTMR7, MTNR1B, MTOR, MTR, MUC1, MUC2, MVK, MX2, MYBPC3, MYC, MYH6, MYH9, MYL2, MYLIP, MYNN, MYO10, MYO16, MYO18B, MYO1D, MYO6, MYO9A, MYO9B, MYRF, NAA25, NAALAD2, NABP1, NAT2, NAT8, NBPF3, NCAM1, NCAM2, NCAN, NCK2, NCKAP5, NCOA3, NCR2, NCR3, NDFIP1, NDRG4, NDST3, NDST4, NDUFAF6, NECTIN2, NEDD4, NEDD4L, NEGR1, NFAT5, NFATC2, NFATC4, NFE2L3, NFIA, NFIC, NFIL3, NFKB1, NFKBIA, NFKBIE, NFKBIZ, NGFR, NID1, NINJ2, NKAPL, NKX2-1, NKX2-3, NKX2-5, NKX3-1, NLRP11, NLRP3, NME2, NME7, NME8, NOD2, NOG, NOS1AP, NOS2, NOTCH4, NOX4, NPAS2, NPC1L1, NPPC, NPR3, NPRL3, NR1H3, NR2F2, NR3C2, NR4A2, NR5A2, NRCAM, NRG1, NRG4, NRGN, NRIP1, NRXN3, NSF, NT5C2, NT5E, NTAN1, NTN4, NUCB2, NUCLEOLIN, NUDT12, NUDT19, NUP205, NYNRIN, OAS1, OAS3, OASL, OCA2, OLFM4, OLIG3, OPLAH, OPTN, OR10J1, OR2H1, OR2J3, OR2M7, OR4A5, OR4C46, OR4D6, OR4S1, OR51L1, OR8U8, ORM1, ORMDL3, OSBPL7, OTUD3, OVOL1, P3H4, PABPC4, PACS1, PADI4, PAFAH1B2, PAG1, PAPPA, PAPPA2, PAQR9, PARD3B, PARP1, PAX1, PAX3, PAX5, PAX6, PAX7, PAX8, PBLD, PBRM1, PBX2, PCCB, PCDH15, PCDH20, PCDH7, PCSK1, PCSK2, PCSK5, PCSK6, PCSK7, PCSK9, PDE10A, PDE11A, PDE3A, PDE4D, PDE7B, PDE8B, PDGFC, PDGFD, PDGFRA, PDIA4, PDIA5, PDILT, PDLIM5, PDS5B, PDX1, PDXDC1, PDZK1, PEAR1, PECR, PEPD, PEX14, PEX2, PFKP, PGM1, PGS1, PHACTR1, PHACTR2, PHF21A, PHGDH, PHLDB1, PIBF1, PICALM, PID1, PIGU, PIK3C2A, PIK3CG, PINX1, PIP4K2A, PIP4K2B, PISD, PITX1, PITX2, PKD2L1, PKDCC, PKHD1, PKN2, PKNOX2, PKP1, PLA2G6, PLA2G7, PLA2R1, PLAG1, PLAT, PLCB1, PLCB4, PLCE1, PLCL1, PLCL2, PLD2, PLD4, PLEC, PLEK, PLEKHA7, PLEKHG1, PLEKHH1, PLG, PLN, PLPP3, PLRG1, PLTP, PMAIP1, PML, PNLIPRP2, PNPLA3, POC5, POLB, POLD3, POLG, POLR1F, POLR2B, POMC, PON1, POT1, POU2AF1, POU5F1, PPARA, PPARD, PPARG, PPIF, PPIL4, PPIP5K1, PPM1B, PPM1K, PPP1R11, PPP1R3B, PPP2R2A, PPP4R3B, PRC1, PRDM1, PRDM11, PRDM14, PRDM16, PRDM9, PRIM1, PRKAG2, PRKAR2B, PRKCA, PRKCB, PRKCE, PRKCH, PRKCQ, PRKCZ, PRKD1, PRKG2, PRKN, PRLHR, PRMT6, PRNP, PROC, PROCR, PRODH, PROX1, PRPH, PRR16, PRRC2A, PRRT1, PRRX1, PRSS56, PSAP, PSCA, PSMA4, PSMB9, PSMC3, PSMD6, PSMD9, PSMG1, PSORS1C1, PSPH, PSRC1, PTBP2, PTCH1, PTGDS, PTGER4, PTGFR, PTHLH, PTK2B, PTPDC1, PTPN11, PTPN2, PTPN22, PTPRB, PTPRD, PTPRJ, PTPRN2, PTPRO, PTPRR, PTX4, PUS10, PXK, PXMP4, PYGL, PYHIN1, PYROXD2, QNG1, QSOX2, RAB14, RAB32, RAB3C, RAB3GAP1, RAB3IL1, RAB6B, RAD50, RAD51B, RAF1, RANBP3L, RANBP9, RAP1A, RARB, RASA2, RASGEF1A, RASGRF1, RASGRP1, RASGRP3, RBBP8, RBFOX1, RBM38, RBM5, RBM6, RBP4, RBPJ, RCL1, RCOR1, RDH5, RECK, REEP3, REL, RELN, RERE, RFT1, RFX4, RGS1, RGS22, RHBDL2, RHOD, RHOU, RHPN2, RIN3, RIPK2, RIT2, RNASE1, RNASEL, RNF145, RNF186, RNF207, RNF213, RNF7, RNLS, RNPEP, RORA, RORB, RORC, RPL27A, RPL5, RPL6, RPLP1, RPN1, RPS11, RPS6KA4, RPS6KA5, RPS6KB1, RPTOR, RREB1, RSPO3, RSRP1, RTBDN, RTEL1, RTF1, RTKN2, RUNX1, RUNX3, RXRA, RXRG, RYBP, RYR3, SAA1, SALL1, SAP30L, SATB1, SAXO6, SBNO1, SCARB1, SCARB2, SCD, SCGB1A1, SCMH1, SCN10A, SCN1A, SCN3B, SCN5A, SCYL1, SDCCAG8, SDHAF4, SDR16C5, SEC16B, SELL, SELP, SEMA3A, SEMA5A, SEMA6A, SENP6, SERINC3, SERPINA1, SERPINE1, SERPINE2, SERPINH1, SETBP1, SETD2, SF3B4, SFTPD, SGPP1, SGSM2, SH2B1, SH2B3, SHBG, SHH, SHISA6, SHROOM3, SIAE, SIAH2, SIRPA, SIRPB2, SIX1, SIX6, SKOR2, SLA, SLAMF6, SLC10A2, SLC12A7, SLC12A9, SLC13A3, SLC14A1, SLC14A2, SLC15A1, SLC15A4, SLC16A10, SLC16A13, SLC16A8, SLC16A9, SLC17A1, SLC17A3, SLC17A4, SLC1A4, SLC22A1, SLC22A11, SLC22A12, SLC22A2, SLC22A3, SLC22A4, SLC22A5, SLC24A4, SLC24A5, SLC25A1, SLC25A13, SLC25A36, SLC25A44, SLC25A45, SLC26A9, SLC2A2, SLC2A4, SLC2A9, SLC30A8, SLC35F1, SLC38A10, SLC38A9, SLC39A6, SLC39A8, SLC45A2, SLC4A7, SLC6A13, SLC6A15, SLC6A20, SLC7A6, SLC7A9, SLC8A1, SLC9A3, SLC9A4, SLCO1A2, SLCO1B1, SLCO1B3, SLCO1C1, SLCO6A1, SLIT3, SMAD3, SMAD7, SMARCA4, SMG6, SMG8, SMIM20, SMIM21, SMOC1, SMOC2, SMOX, SMURF1, SNCA, SNTB1, SNX13, SNX19, SNX5, SOCS1, SOCS2, SOCS5, SOD1, SORCS2, SORL1, SORT1, SOST, SOX11, SOX17, SOX5, SOX6, SOX8, SOX9, SP140, SP7, SPAG17, SPATA2, SPATA31H1, SPATA9, SPIB, SPIN1, SPIRE1, SPOCK3, SPON1, SPPL2A, SPRED2, SPRY2, SPRY4, SPSB1, SPTA1, SPTBN1, SPTLC3, SPTY2D1, SRBD1, SRPRB, SRR, ST3GAL3, ST3GAL4, ST6GAL1, ST8SIA2, ST8SIA6, STAB1, STAM2, STARD13, STARD3, STARD3NL, STAT2, STAT3, STAT4, STAT6, STC1, STK24, STK32B, STK39, STMN2, STN1, STX2, STX6, STXBP5, STXBP6, SUCLG2, SULT2A1, SUPT3H, SYCP2L, SYK, SYN2, SYN3, SYNE1, SYNE2, SYNGR1, SYNPO2L, SYT10, SYT11, SYT9, TAB1, TAB2, TACR1, TAFA5, TAGAP, TANK, TAOK1, TARDBP, TAS2R38, TASOR, TAT, TBC1D1, TBKBP1, TBL2, TBX2, TBX3, TBX5, TCERG1L, TCF19, TCF21, TCF4, TCF7L2, TCHH, TCN1, TDRD3, TEAD1, TEC, TENM4, TENT4A, TENT5A, TERT, TET2, TF, TFAP2B, TFCP2L1, TFDP2, TFF1, TFPI, TFR2, TFRC, TGFB2, TGFBR1, TGFBR2, TGM3, TGM6, TH, THADA, THEM4, THNSL2, THPO, THRB, THSD4, TICAM1, TIMD4, TIMELESS, TJP1, TJP2, TLE3, TLE4, TLK1, TLL1, TLR1, TMCC2, TMCO1, TMEM135, TMEM150B, TMEM154, TMEM163, TMEM171, TMEM176A, TMEM18, TMEM229B, TMEM248, TMEM258, TMEM263, TMEM38B, TMEM39A, TMEM50A, TMPRSS2, TMPRSS6, TNFAIP2, TNFAIP3, TNFRSF10A, TNFRSF11A, TNFRSF11B, TNFRSF13B, TNFRSF19, TNFRSF1A, TNFRSF6B, TNFRSF9, TNFSF11, TNFSF13, TNFSF14, TNFSF15, TNFSF4, TNFSF8, TNIP1, TNNI3K, TNNT2, TNP1, TNPO3, TNRC6B, TNS1, TNS3, TNXB, TOB2, TOGARAM2, TOM1, TOMM20, TOMM40, TOP1, TOX3, TP53, TP53INP1, TP63, TPCN2, TPD52, TPM1, TPM4, TPO, TRA, TRAF1, TRAF3IP2, TRAFD1, TRANK1, TRB, TREH, TREM2, TRHR, TRIB1, TRIB2, TRIM13, TRIM26, TRIM31, TRIM33, TRIM42, TRIM47, TRIM58, TRIM65, TRIM66, TRIML1, TRIP11, TRPM6, TRPM8, TRPS1, TSBP1, TSEN15, TSHR, TSHZ2, TSLP, TSNARE1, TSPAN18, TSPAN2, TSPAN32, TSPYL5, TTC39B, TTR, TUBA3C, TULP4, TUSC3, TUT7, TXNDC11, TYK2, TYR, TYRP1, TYW1B, UBAC2, UBASH3A, UBASH3B, UBE2D1, UBE2E2, UBE2L3, UCK2, UCN, UCN3, UFSP1, UGT1A1, UGT1A8, UGT2B15, UIMC1, ULK4, UMOD, UNC13A, UNC5CL, UNCX, UQCC1, USF3, USP12, USP3, USP40, UST, VAMP3, VASH2, VAV3, VDR, VEGFA, VEZT, VGLL2, VGLL3, VIPR2, VKORC1, VKORC1L1, VLDLR, VMP1, VPS13C, VPS26A, VTI1A, VWF, WASL, WDFY4, WDR1, WDR12, WDR36, WDR37, WDR72, WFS1, WHRN, WIF1, WLS, WNT10A, WNT11, WNT16, WNT2, WNT3, WNT4, WT1, WWC2, WWOX, XBP1, XXYLT1, YAP1, YDJC, ZBED3, ZBTB10, ZBTB17, ZBTB20, ZBTB24, ZBTB38, ZBTB40, ZBTB9, ZC3H11B, ZC3HC1, ZCWPW1, ZEB2, ZFAND3, ZFAND6, ZFAT, ZFHX3, ZFP36L1, ZFP90, ZFPM2, ZHX2, ZKSCAN5, ZMAT4, ZMIZ1, ZNF285, ZNF292, ZNF341, ZNF365, ZNF367, ZNF385B, ZNF438, ZNF462, ZNF469, ZNF483, ZNF512, ZNF516, ZNF536, ZNF600, ZNF608, ZNF614, ZNF638, ZNF648, ZNF652, ZNF664, ZNF676, ZNF678, ZNF746, ZNF827, ZNF841, ZNFX1, ZNRD2, ZPR1, ZZZ3
